Paper: PMC12531983
Source: Rummagene, which extracts columns of genes from supplementary tables. Genes are given as human symbols even where the study used another organism, and not in the table's order.

Column: afaf299.nxml-Table_2-Unnamed_0
Genes (17): HLA-DRA VDAC1 NDUFA8 ATP6V0A1 NDUFV2 COX7A2 HLA-DRB1 ITGB2 HLA-DPB1 HLA-A NDUFA3 NDUFAB1 NDUFA11 UQCRC1 COX5A HLA-C COX5B
